Gene lists read by software from the paper's tables and supplementary files (Rummagene). Names were converted to human gene symbols, whatever the organism studied; row order is not kept.

Genes (17): BCL2, CDK6, CDKN2A, EED, FBXW7, FHIT, FLT3, IGF2, KMT2C, MCL1, MDM2, MET, MSR1, NRG1, PTPN13, RB1, SOX9
Column: CAM4-7-3213.nxml--Number_of_additional_genes
Caption: Fifty‐four homozygous deletions were identified, including 5 recurrent homozygous deletions for the loci: LRP1B (**2**)  Homozygous deletions (A) and focal amplifications (B) in the series of 49 ASCCsLRP1B bLRP1B—TGFBR2FHITPTPN13FBXW7MLL3MSR1CDKN2APTENEEDRB1TRAF3MACROD2MCL1DDR2CDK6METNRG1SFRP1, NKX6‐3MYCIGF2CCND1MDM2FLT3SOX9MAPRE2BCL2NFIX,LYL1AKT2DYRK1A, KCNJ6

Paper: PMC6051172
